Paper: PMC7830101
Gene lists read by software from the paper's tables and supplementary files (Rummagene). Names were converted to human gene symbols, whatever the organism studied; row order is not kept.

Column: biology-10-00058.nxml--Gene_ID
Caption: up-regulated and six down-regulated proteins identified in the exosomes derived from FTS-treated SW480 cells (**Table 4**)  Summary of the proteins differentially regulated in exosomes derived from FTS-treated SW480 cells when compared to untreated cellsProteins up-regulated in FTS-treated cellsAASDHRPS5SYNCRIPRPL10ARPL18AAHNAKANXA1ALDH16A1TGM2Proteins down-regulated in FTS-treated cellsPTGFRNARRDC1KIF5BSTIP1MPZL2DDX39A; DDX39B
Genes (14): STIP1, RPS5, AASDH, PTGFRN, RPL10A, ANXA1, ARRDC1, RPL18A, MPZL2, ALDH16A1, AHNAK, KIF5B, SYNCRIP, TGM2
